Paper: PMC8267700
Gene lists read by software from the paper's tables and supplementary files (Rummagene). Names were converted to human gene symbols, whatever the organism studied; row order is not kept.

Column: jcm-10-02915.nxml--Clinical_Subtype
Caption: and are distinguished based on audiovestibular findings [2]. Clinical subtype characteristics are summarized in **Table 1**  A summary of Usher syndrome subtypesUsher type 1USH1BUSH1CUSH1DUSH1EUSH1FUSH1GUSH1HUsher type 2USH2BUSH2CUSH2DUsher type 3
Genes (7): ADGRV1, CDH23, MYO7A, PCDH15, USH1C, USH1G, WHRN
